Gene lists read by software from the paper's tables and supplementary files (Rummagene). Names were converted to human gene symbols, whatever the organism studied; row order is not kept.

Genes (431): AADAC, ABCA12, ACER3, ACOT7, ACOXL, ACVR1C, ADAMTS13, ADAMTS2, ADAP1, ADD3, ADGRL3, ADORA2B, AFG1L, AFG2A, AGPAT3, AKAP9, AKR1C2, AKT2, ANAPC1, ANAPC10, ANKRD31, AP2S1, APBA1, ARMH1, ASB4, ATAD5, ATF1, ATG10, ATG4C, ATP6V1E2, ATPSCKMT, ATRX, ATXN2L, AXDND1, BICD1, BLM, BMP4, BMPR1B, BRCA1, BRIP1, BTBD9, C21orf58, C2orf66, C6orf58, C7orf78, C9, C9orf57, CABYR, CAMTA1, CAPN13, CASK, CASP6, CASP7, CATSPERB, CAVIN4, CBY2, CCDC102B, CCDC126, CCDC138, CCDC171, CCDC178, CCDC192, CCDC30, CCDC51, CCDC77, CCK, CCL26, CD96, CDCA5, CEP128, CEP72, CEP85, CEP85L, CFAP161, CFAP20DC, CFAP43, CFAP47, CFAP54, CFAP57, CLDN16, CLK3, CMC2, CNTNAP3, CREB1, CRPPA, CRYBG2, CTBP2, CTNNA3, DCST1, DDIAS, DDX60L, DESI2, DIPK1C, DNAAF4, DNAH11, DNAH12, DNAH14, DNAH3, DNAH5, DNAH7, DNAI4, DNAJA4, DNAJB9, DNAJC13, DNASE1L1, DOCK7, DRC10, DRC9, DYRK3, E2F7, E2F8, EBAG9, EFCAB5, EFCAB6, ELAC2, ELP1, EML5, EMP2, EPDR1, ERCC6, EREG, ERVH48-1, ESCO2, ESR1, EXOSC8, FAIM2, FAM120C, FAM221A, FAM222B, FAM227A, FAM9B, FANCB, FAT1, FBXL13, FBXO30, FBXO36, FBXO43, FHDC1, FKTN, FNTA, FRAS1, FRK, FRMD5, FSTL4, GABRP, GANAB, GAS2, GDPGP1, GID8, GJC2, GLB1L2, GLDN, GLRB, GPATCH11, GPR137C, GRIN2B, GSDMB, GTSE1, GUCA1B, GXYLT1, HACD2, HDHD3, HECW2, HHAT, HNF4G, HS3ST5, HSDL2, HSPBAP1, HTR2C, ICA1L, IFT81, IL1B, IMMP1L, INSC, INVS, IRAK3, ITGAE, IVD, JAKMIP3, KANK2, KBTBD12, KCNJ14, KCNS3, KDM5A, KIAA1143, KIF13A, KIF14, KIF26B, KIF3B, KIF4A, KIF7, KIF9, KRTAP4-1, KYAT3, KYNU, LANCL1, LANCL3, LARP1B, LEKR1, LIF, LIN9, LMBRD2, LNPK, LPAR1, LRP11, LRP6, LRRC39, LRRC51, LYRM1, MACROD2, MAL2, MANSC1, MAP2K3, MAP4K5, MARF1, MEGF9, MELK, MICALL1, MID1, MISP, MPDU1, MRPL34, MTAP, MTRES1, MTRR, MTSS2, MUCL3, MUTYH, MYO16, NCALD, NCAPG, NCOA1, NDUFAF1, NDUFV2, NEK11, NEK5, NEMF, NEO1, NETO2, NFE2L3, NICOL1, NINL, NLRP14, NME1, NME7, NOD1, NPFFR2, NSD2, NT5C2, NTMT1, NWD2, ODAD4, OGDH, OSBPL2, OXR1, OXT, PABIR3, PANX1, PAX8, PCGF5, PCNX2, PCSK6, PDE3A, PDE3B, PGLYRP4, PHTF2, PIR, PITPNM3, PKD1L3, PLA2R1, PLAAT4, PLAAT5, PMS1, PNKD, POC5, POF1B, POLE, POMZP3, POU5F1B, PPM1H, PPP1R3A, PPP1R9A, PRB3, PRKAA2, PRKAR2A, PROSER3, PRR4, PSPH, PTCD1, PTDSS2, PTPRR, R3HDM4, RABL3, RAP1A, RAP1GAP2, RAPGEFL1, RBM19, RBMX2, REV1, RFC3, RFLNA, RFTN2, RGS20, RGS6, RMDN2, RMP64, RNF128, RNF169, RP1, RPS6KA6, RRAGB, RSPH14, RTTN, S100PBP, SCAPER, SCIN, SCLT1, SCMH1, SCN8A, SCNN1A, SEC16A, SERHL2, SHCBP1, SIMC1, SLC22A15, SLC24A2, SLC25A26, SLC25A43, SLC35B4, SLC35D4, SLC39A8, SLC7A7, SLC9A2, SMYD3, SNX10, SNX24, SNX4, SPAG5, SPAST, SPATA17, SPATS2, SPIRE2, SPTSSA, SRGAP2, ST3GAL2, STIL, STOML3, STOX1, STX5, SUN1, SUPT3H, SVEP1, SWT1, SYCP2L, SYMPK, SYNE1, TADA2A, TASP1, TBK1, TCF24, TCF7L1, TDRD5, TENM1, TEX15, TG, TGFB3, TIMELESS, TIPIN, TJP3, TMCC1, TMEM267, TNFSF13B, TPMT, TPRA1, TRAF2, TRAPPC12, TRAPPC9, TRIM36, TRPM6, TSEN2, TTC23, TTC28, TTL, TULP4, UBAP2, UBE2D4, UBQLN4, UGCG, UMAD1, UQCC2, USP42, UXS1, VPS37C, WDPCP, WDR62, WDR74, WDR89, XKRX, XXYLT1, YES1, ZBTB2, ZBTB43, ZBTB5, ZC3H6, ZFAND4, ZFYVE1, ZMYM1, ZNF136, ZNF14, ZNF146, ZNF155, ZNF185, ZNF235, ZNF250, ZNF284, ZNF3, ZNF445, ZNF45, ZNF484, ZNF518A, ZNF562, ZNF57, ZNF583, ZNF594, ZNF620, ZNF717, ZNF738, ZNF775, ZNF81, ZNF823, ZYG11A
Column: Supplemental_Tables.xls-Supplemental_Table_S3-Unnamed_31

Genes (699): ABL1, ABL2, ACOD1, ACTN4, ADAM28, ADAM9, ADGRF1, AFDN, AFF1, AFF3, AGAP2, AGFG1, AGRN, AHCYL1, AHI1, AIMP2, AKAP13, AKAP9, AKIRIN2, AKT1, AKT2, AKTIP, ALDH1A1, ALK, ANP32D, AQP1, AR, ARAF, ARHGEF1, ARHGEF2, ARHGEF5, ARID3A, ASCL1, ASPSCR1, ATF1, ATF3, AURKA, AXL, BAALC, BAIAP2L1, BANP, BARD1, BAX, BCKDHB, BCL11A, BCL11B, BCL2, BCL2A1, BCL2L1, BCL2L12, BCL3, BCL6, BCL9, BCL9L, BCR, BIRC2, BIRC3, BIRC5, BLK, BMI1, BMP7, BOC, BRAF, BRD4, BRF2, CABIN1, CAMK1D, CAPG, CARD11, CAV1, CBFB, CBL, CBLB, CBLL1, CBX7, CBX8, CCDC28A, CCDC6, CCN2, CCN4, CCNB1, CCNB2, CCND1, CCNE1, CCNL1, CD24, CDC25A, CDC25C, CDC5L, CDC6, CDH1, CDH17, CDK1, CDK14, CDK4, CDK5R2, CDK6, CDK8, CDKN1A, CDKN1B, CDKN3, CDON, CDX2, CEACAM6, CENPW, CEP43, CFLAR, CHD1L, CHIC1, CHL1, CIP2A, CKS1B, CMC4, CNR2, CNTN2, COPS3, COPS5, CREB1, CRK, CRKL, CRLF2, CROT, CRTC1, CRYAB, CSF1, CSF1R, CSF3, CSF3R, CSNK2A1, CSNK2A2, CT45A1, CTBP2, CTNNB1, CTNND2, CTSZ, CTTN, CUL4A, CUL7, CUX1, CXCL1, CXCL2, CXCL3, CXCR4, CYGB, CYP24A1, DAXX, DCD, DCUN1D1, DDB2, DDHD2, DDIT3, DDX6, DEK, DIS3, DLX5, DNPH1, DPPA2, DPPA4, DSG3, DUSP12, DUSP26, E2F1, E2F3, E2F5, ECHS1, ECT2, EEF1A1, EEF1A2, EEF1D, EGFR, EIF3E, EIF3I, EIF4E, EIF5A2, ELAVL1, ELF4, ELK1, ELK3, ELL, EML4, EMSY, EN2, ENTPD5, ENTREP3, EPCAM, EPHA2, EPS8, ERAS, ERBB2, ERBB3, ERBB4, ERG, ERGIC1, ERVW-1, ESPL1, ETS1, ETS2, ETV1, ETV3, ETV4, ETV6, EVI2A, EVI5, EWSR1, EZH2, FABP7, FASN, FDPS, FES, FEV, FEZF1, FGF10, FGF3, FGF4, FGF5, FGF6, FGF8, FGFR1, FGFR2, FGFR3, FGFR4, FGR, FHL2, FIP1L1, FLI1, FLT3, FNDC3B, FOS, FOSL1, FOXA1, FOXG1, FOXM1, FOXO1, FOXP1, FOXQ1, FRAT1, FUBP1, FUS, FYN, FZD2, GAB2, GALNT10, GALR2, GATA1, GATA6, GFI1, GFI1B, GLI1, GLI2, GLI3, GLO1, GMNN, GNA12, GNA13, GNAI2, GNAQ, GNAS, GOLPH3, GOPC, GPAT4, GPM6A, GPM6B, GPR132, GREM1, GRK3, GRM1, GSK3A, HAS1, HAX1, HDAC1, HDGFL2, HES6, HHEX, HLF, HMGA1, HMGA2, HMGN5, HNRNPA1, HOXA1, HOXA9, HOXD13, HOXD9, HRAS, HSPA1A, HSPA4, HSPA5, HSPB1, ID1, ID2, IDH1, IFNG, IGF1R, IGF2, IGF2BP1, IKBKE, IKZF1, IL33, IL7R, ILK, INPPL1, INTS1, INTS2, INTS3, INTS4, INTS5, INTS7, INTS8, IRF2, IRF4, IRF5, IRS2, IST1, ITGA3, ITK, JAK1, JAK2, JUN, JUNB, JUND, JUP, KAT6A, KDM2A, KDM4C, KDM5B, KIF14, KIT, KLF2, KLF4, KLF5, KLF6, KLF8, KMT2A, KRAS, KSR2, LAMTOR5, LAPTM4B, LCK, LCN2, LDHB, LEF1, LETMD1, LHX1, LIN28A, LIN28B, LMO1, LMO2, LMO3, LMO4, LMX1B, LSM1, MACC1, MACROD1, MAF, MAFA, MAFB, MAGEA11, MALT1, MAML2, MAP3K7, MAP3K8, MAPRE1, MAS1, MBD1, MCC, MCF2, MCF2L, MCL1, MCTS1, MDM2, MDM4, MECOM, MEF2C, MEFV, MEIS1, MERTK, MET, MFHAS1, MFNG, MIEN1, MITF, MLANA, MLLT1, MLLT11, MLLT3, MMP12, MMS22L, MN1, MNAT1, MOS, MPL, MPST, MRAS, MRE11, MRTFB, MSI1, MST1R, MTCP1, MTDH, MTOR, MUC1, MUC4, MYB, MYC, MYCL, MYCN, MYD88, NAAA, NANOG, NANOGP8, NBPF12, NCOA3, NCOA4, NECTIN4, NEDD4, NEDD9, NET1, NFIB, NFKB2, NINL, NKX2-1, NME1, NOTCH1, NOTCH4, NPM1, NRAS, NSD1, NSD2, NSD3, NTRK1, NTRK3, NUAK2, NUP214, NUP98, NUTM1, OLR1, OTX2, PA2G4, PADI2, PAK1, PAK5, PARK7, PARM1, PATZ1, PAX2, PAX3, PAX4, PAX8, PBK, PBX1, PBX2, PCLAF, PDGFA, PDGFB, PDGFRA, PDGFRB, PDZK1IP1, PELP1, PIGU, PIK3CA, PIK3R1, PIM1, PIM2, PIM3, PIR, PITX2, PIWIL1, PLAC8, PLAG1, PLAGL2, PLK1, PLXNB1, PML, PPARG, PPM1D, PPP1R10, PPP1R13L, PPP1R14A, PPP2R1A, PRAME, PRDM10, PRDM12, PRDM13, PRDM14, PRDM15, PRDM16, PRDM6, PRDM8, PRDM9, PRKCA, PRKCE, PRKCI, PRMT5, PSIP1, PSMD10, PTCH1, PTCH2, PTK2B, PTK7, PTMA, PTP4A1, PTP4A2, PTP4A3, PTPN11, PTTG1, PTTG1IP, PTTG2, RAB11A, RAB18, RAB22A, RAB23, RAB8A, RAC1, RAF1, RALGDS, RAP1A, RARA, RASSF1, RBM14, RBM15, RBM3, RBMY1A1, REL, RERE, RET, RFC3, RGL4, RGR, RHO, RHOA, RHOC, RING1, RINT1, RIOX2, RIT1, RNF43, ROCK1, ROS1, RPL23, RRAS, RRAS2, RSF1, RUMY1, RUNX1, RUNX1T1, RUNX3, S100A4, S100A7, S100A8, SACK1D, SAG, SALL4, SART3, SATB1, SBSN, SEA, SEC62, SEPTIN9, SERTAD1, SERTAD2, SERTAD3, SET, SETBP1, SETDB1, SFPQ, SGK1, SIRT1, SIRT6, SIX1, SKI, SKIL, SKP2, SLC12A5, SLC3A2, SLCO1B3, SMO, SMR3B, SMURF1, SNAI1, SNCG, SOX2, SOX4, SPAG9, SPARC, SPATA4, SPI1, SPRY2, SQSTM1, SRC, SREBF1, SRSF1, SRSF2, SRSF3, SRSF6, SS18, SSX1, SSX2, SSX2B, STAT3, STIL, STMN1, STRA6, STYK1, SUZ12, SWAP70, SYK, SYT1, TAC1, TACSTD2, TAF1, TAF15, TAL1, TAL2, TALDO1, TBC1D1, TBC1D15, TBC1D3, TBC1D3C, TBC1D7, TBX2, TBX3, TCF3, TCL1A, TCL1B, TCP1, TEC, TFCP2, TFE3, TFG, TGFB1, TGM3, THRA, TINCR, TKTL1, TLE1, TLX1, TMEM140, TMPRSS2, TNFRSF1B, TNS4, TP63, TP73, TPD52, TPR, TRAF6, TREH, TRIB1, TRIB2, TRIM28, TRIM32, TRIM8, TRIO, TRIP6, TSPAN1, TSPY1, TWIST1, TXN, TYMS, TYRP1, UBE2C, UBE3C, UCHL1, UHRF1, URI1, USP22, USP4, USP6, VAV1, VAV2, VAV3, VIM, WAPL, WNT1, WNT10A, WNT10B, WNT2, WNT3, WNT5A, WT1, WWTR1, XCL1, XIAP, YAP1, YBX1, YEATS4, YES1, YWHAG, YWHAQ, YWHAZ, YY1, YY1AP1, ZBTB16, ZBTB7A, ZFAND4, ZIC2, ZMYM2, ZNF217, ZNF268, ZNF703, ZNHIT6
Column: Supplemental_Tables.xls-Supplemental_Table_S4-Unnamed_1

Genes (21): AKAP9, AKT2, ATF1, CREB1, CTBP2, FRMD5, GABRP, KDM5A, KIF14, NINL, NME1, PAX8, PIR, PLAAT4, RAP1A, RFC3, STIL, SWT1, YES1, ZFAND4, ZNF620
Column: Supplemental_Tables.xls-Supplemental_Table_S4-Unnamed_8

Paper: PMC12863058
